Gene lists read by software from the paper's tables and supplementary files (Rummagene). Names were converted to human gene symbols, whatever the organism studied; row order is not kept.

Genes (48): CBL, ETV6, CALR, CSF3R, ASXL1, SMC1A, U2AF1, PPM1D, ATRX, GATA1, PHF6, PDGFRA, KMT2A, CUX1, STAG2, ZRSR2, SMC3, CBLB, JAK2, ABL1, SF3B1, GNAS, TET2, KIT, RAD21, WT1, CDKN2A, TP53, SRSF2, HRAS, GATA2, DNMT3A, NRAS, CEBPA, MYD88, SETBP1, CBLC, KDM6A, FBXW7, KRAS, IKZF1, EZH2, IDH1, RUNX1, BCOR, BCORL1, GNB1, NOTCH1
Column: EHF2-8-1873-s002.xlsx-Sheet1-Hugo_symbol
Caption: Supporting Infomation  Click here for additional data file

Paper: PMC8120376
